Gene lists read by software from the paper's tables and supplementary files (Rummagene). Names were converted to human gene symbols, whatever the organism studied; row order is not kept.

Genes (33): CCL2, CCR7, CD163, CD19, CD1C, CD2, CD3D, CD3E, CD68, CD79A, CD86, CD8A, CD8B, CEACAM8, CSF1R, HLA-DPA1, HLA-DPB1, HLA-DQB1, HLA-DRA, IL10, IRF5, ITGAM, ITGAX, KIR2DL1, KIR2DL3, KIR2DL4, KIR3DL1, KIR3DL2, KIR3DL3, MS4A4A, NRP1, PTGS2, VSIG4
Column: mmc1.docx-0-Gene_marker

Paper: PMC9661514
